Source: Rummagene, which extracts columns of genes from supplementary tables. Genes are given as human symbols even where the study used another organism, and not in the table's order.

Genes (17): BDNF, TPH1, SLC1A3, CNR1, NTRK2, SLC1A2, ABCG1, MAOA, CRHR1, GABRA5, TPH2, HTR1A, DBH, COMT, GABRG2, HTR1B, HTR2A
Column: 1744-9081-7-22-S1.XLS-Sheet1-Additional_File_1_Summary_of_candidate_genes
Caption: various neurobiological pathways associated with suicide and/or associated disorders or endophenotypes were chosen. Overall, **1**  Additional file 1Summary of candidate genes. A comprehensive list of all gene names, symbols and SNPs studied in the current report  Click here for file

Genes (18): CNR1, SLC1A3, CRHR1, HTR1B, GABRB2, HTR2A, GABRG2, MAOA, HTR1A, DBH, NTRK2, ABCG1, COMT, SLC1A2, TPH1, BDNF, GABRA5, TPH2
Column: 1744-9081-7-22.nxml--Gene_Symbol
Caption: and genotypic tests of association for each SNP and SA are illustrated in Table **2**  Association of candidate markersSLC1A3HTR1BSLC1A2COMTHTR2AHTR1ATPH1TPH2DBHCNR1BDNFABCG1GABRG2GABRB2NTRK2CRHR1MAOAGABRA5

Paper: PMC3141406
